Paper: PMC5337806
Gene lists read by software from the paper's tables and supplementary files (Rummagene). Names were converted to human gene symbols, whatever the organism studied; row order is not kept.

Column: 4585213.f1.xlsx-S7-Unnamed_1
Caption: The Supplementary Material include 7 tables. The Supplementary Table 1 list the miRNAs down-regulated in DFs and associated pathways compared with small health follicles and large atretic follicles. The Supplementary Table 2 list the pathways regulated by both up- and down- regulated miRNAs in DFs compared with small health follicles and large atretic follicles. The Supplementary Table 3 list the abundant miRNAs both in DFs and SFs and associated pathways. The Supplementary Table 4 list the deregulated miRNAs in Both Two GSEdatabases. The Supplementary Table 5 list the up and down-regulated miRNAs in DFs and associated pathways. The Supplementary Table 6 list the analyses of every note in miRNA-TF network of DFs compared with SFs. The Supplementary Table 7 list the analyses of every note in miRNA-TF network of DFs compared with both small health follicles and large atretic follicles
Genes (25): SOX2 NCOR1 SMAD4 GATA6 SMAD2 STAT3 SMAD5 BRCA1 STAT1 NFYA NANOG MSX1 MIDN CEBPB NR5A1 SOHLH2 SMAD3 LHX8 FOXO3 SMAD1 NR4A1 FOXL2 SRF HIF1A FOXO4
